Source: Rummagene, which extracts columns of genes from supplementary tables. Genes are given as human symbols even where the study used another organism, and not in the table's order.

Genes (6): B3GAT1 CCL3 CD4 CD68 CD8A FOXP3
Column: v1.xml-Table_II-Antibody

Paper: PMC6699159
